Source: Rummagene, which extracts columns of genes from supplementary tables. Genes are given as human symbols even where the study used another organism, and not in the table's order.

Genes (6): BAX, BCL2, KRAS, RB1, TERT, TP53
Column: 41598_2023_Article_49637.nxml--Gene
Caption: Real-time PCR was performed using the Verso **1**  Primer list used in gene expression analysisβ-ActinBAXBCL2P53TERTKRAS1KRAS2RB1

Paper: PMC10746744
